Paper: PMC11291988
Source: Rummagene, which extracts columns of genes from supplementary tables. Genes are given as human symbols even where the study used another organism, and not in the table's order.

Column: 41598_2024_Article_68706.nxml-Table_1-Lasso
Genes (15): CA2, ZG16, CYP2E1, P2RY14, SPP1, C9, LBP, HLA-DRA, IL1R2, PRKAR2B, C5, TPSAB1, PTGER2, PIGR, MUC2

Column: 41598_2024_Article_68706.nxml-Table_1-Random_Forest
Genes (11): PIGR, P2RY14, C5, C9, ZG16, CYP2E1, SPP1, TPSAB1, JCHAIN, PRKAR2B, TOX

Column: 41598_2024_Article_68706.nxml-Table_1-SVM-RFE
Genes (19): C5, P2RY14, PTGER2, HLA-DRA, MUC2, IL1R2, CXCL14, CYP2E1, TPSAB1, POU2AF1, LBP, JCHAIN, TOX, C9, PIGR, PRKAR2B, ZG16, SPP1, CA2

Column: 41598_2024_Article_68706.nxml-Table_1-XGboost
Genes (18): C5, PRKAR2B, CA2, C9, ZG16, MUC2, TPSAB1, LBP, PIGR, SPP1, P2RY14, IL1R2, TOX, CYP2E1, JCHAIN, POU2AF1, CXCL14, PTGER2

Column: 41598_2024_Article_68706.nxml-Table_1-Intersection
Genes (9): C5, PIGR, SPP1, TPSAB1, P2RY14, ZG16, C9, CYP2E1, PRKAR2B

Column: 41598_2024_68706_MOESM10_ESM.xlsx-Sheet1-Gene
Genes (5): SPP1, P2RY14, CYP2E1, C5, ZG16
